Paper: PMC5407860
Source: Rummagene, which extracts columns of genes from supplementary tables. Genes are given as human symbols even where the study used another organism, and not in the table's order.

Column: elife-21926-supp2.txt--CHiC_TargetGene
Caption: Overall, 219 PIRs in ESCs and 267 PIRs in NECs overlapped VISTA-annotated human elements (**Supplementary file 2**)  PCHi-C candidate genes for enhancer regions annotated in the VISTA Enhancer Browser.The genomic coordinates (based on GRCh37 assembly) of enhancers annotated in the VISTA Enhancer Browser that map to PIRs detected in either ESCs, NECs, or both (ESConly, NEConly and Both), their reported tissue-specificities, and the associated PCHi-C-identified putative target genes. The columns ActiveESC and ActiveNEC list whether the corresponding VISTA enhancers overlap with active chromatin marks in ESCs and NECs, respectively.DOI: http://dx.doi.org/10.7554/eLife.21926.020
Genes (345): TBC1D5 SOX2 PPIP5K2 DUSP3 EMX1 SLC45A1 STUM SLC38A6 SFXN5 IRX3 LYL1 HES1 RBPMS HMX3 RNF7 SSR3 GPR84 ZNF703 MEST TFAP2B TBX3 DUSP29 RCN1 SALL1 SCIN HOXA2 SRP14 PDX1 GSC BRAT1 BTG4 FAM241B SLC29A1 RPL27A SOX10 MYBPHL TOX3 PLA2G6 VMP1 FSCN1 IGSF6 SIX6 ACTRT2 RRBP1 TEAD1 SLC25A13 SMUG1 PSME2 SPR EPB41L5 THRA INPP5A EXOSC5 SERTAD4 GP5 ERBB2 EMX2 MVB12B BMF ARX RAB28 MAFF IRF2BPL TTC32 MSX2 METTL9 POP4 RBM15B HAND1 YWHAH RBM19 ZFHX2 MAFB SPMIP5 MED24 PRLHR CELF4 RASD2 OPTC TTC6 CIPC CCDC85C SLC35B1 LAMB4 NR2F1 MEIOC ZSCAN25 ZPBP FBXL18 FBXW4 MB POLL FGGY ERCC6L2 ASIC2 EBF1 PDGFRA STK33 PEX2 RGMA PRKD1 ZP2 PIGV EXOSC2 SLC22A17 PSMG4 COMT MAB21L2 RCAN1 TBX1 TMPO CDX2 FAM167A ZNF462 METAP1D ITGA9 GTF3A COMMD9 EBF4 CFAP97D1 ZNF608 DLX5 HOXC9 NRCAM BOP1 MDFI RBM38 BANF2 KCNE1 SORBS1 VRK2 CIROZ TMEM167B PIK3C2B ANGPT2 CBFB IL25 HOXA5 TCAP LDAF1 APOL3 PRRX1 AGAP3 PAX1 HEY1 LMO4 EXOC6B EFS PRDM16 VLDLR C14orf119 TLR9 PDZD9 PPP1R3A PRICKLE4 JUN FHL3 OTOA C14orf39 GOLM2 DAGLA IRS1 RHEB RASL11B SLC24A5 LYRM1 MCM3 SOX3 TMED10 SP8 CHD9 PTPRA SERPINA3 HOXC8 MYH6 RTN4R SEMA5B FLCN RNF182 SOST PAX9 PLEKHA7 MTHFSD VPS16 FOXP2 CHIC2 COPS6 CDC42EP4 STAG2 FUBP3 FOXE1 CACNB1 KCNV2 HS3ST2 HOXB1 PUM3 SIM1 NR4A2 DNAH11 FOXA1 ETS2 PUS3 SF3A3 FAM204A PLD5 TMEM198 PRKACG RPS6KA1 UQCC5 CASD1 FANCC CCDC43 PRDM12 PATZ1 QKI ENAH GSX1 MTAP OSTM1 ZIC4 ACBD6 ETV4 SLC67A1 JADE1 HOXB6 PRKCH DEFB136 LHX1 LYPD4 HHIPL1 FMOD C12orf42 HOXC10 TGFBI GPATCH2 ABCC8 CIAO2B FAM78A SORT1 HOXC12 FOXP4 CYB561D1 LAMB1 ZIC1 DMRT1 PLCB2 TRIM66 PHOX2A FZD3 ZNF423 SKAP1 TRADD POU3F1 PROX1 ARL4D TIPARP EDNRB SYT7 SPRY4 HMX2 JADE2 WDR1 TIGD3 CPN2 CDKN2B NEUROD2 CAV1 CCDC9B MBIP FZD2 ARHGAP22 FARSA OVCA2 SPRY2 GLYCTK NKX6-1 TFRC SCOC FERD3L IMMP1L CRYGN NRG1 CEP44 RBM24 SSBP3 PSMA5 SIX4 XTBD1 KLF13 CDK12 ERLIN2 RNF220 ERC2 GLI2 BRD7 CDKN1C FZD8 B3GNT9 CSNK1A1 HOXB9 ACTB NHLRC1 CDS1 MAST1 IKZF5 SMCO1 OTOG ASIC3 NEUROG1 POU3F2 GLI3 ASIC4 CBX3 BPHL FAN1 PAX5 NFE2L3 PAX6 TNRC18 MR1 MEOX1 GAP43 IRX5 ELAPOR1 NPPB USP46 HOXC11 ARHGAP5 ALG6 PBX1 LFNG GMPPA LTO1 LNX2 CWF19L1 PCDH12 RHOB HPGD ZMYND8 STX10 KCNJ4 MAML3 LRMDA SOX4 EFCAB5
